Gene lists read by software from the paper's tables and supplementary files (Rummagene). Names were converted to human gene symbols, whatever the organism studied; row order is not kept.

Genes (197): MCM2 TACC3 NR1I3 PEG10 GLYAT SPP2 MKI67 SERPINC1 KNG1 EHHADH RDH16 PON3 SLC1A2 CENPM ANGPTL3 MAD2L1 MMD DLK1 CYP2C9 AADAC FMO3 APCS CENPF CCNA2 CPN2 OTC GINS1 LECT2 C4BPA AGR2 SLCO1B1 PON1 CEP55 KIF23 AKR7A3 CYP4A11 CD24 BIRC5 SLC10A1 HAO1 ABCB4 HRG MASP2 KNTC1 ASPM HGD AFP HP PLG ALDH1L1 CCNB1 ABCA8 PRC1 PCK1 PFKFB1 C8B F12 SPINK1 CCL16 DAO ALDH3A1 AZGP1 LRRC1 CDC20 SLC22A1 ECT2 AOX1 CFHR5 CDC6 NAT2 F9 TYMS DTL GPC3 HAO2 DCXR FABP4 TTR ALDOB CYP1A1 ABCA6 MAPK13 FXYD2 CYP2E1 ITIH4 ADH6 CDKN3 CFHR2 MT1X CYP2A6 MCM3 KIF20A APOF BHMT CD14 MYBL2 MARCKSL1 PAFAH1B3 MAT1A CCL20 KIFC1 CKAP4 CPS1 RRM2 CLGN EPHX1 SEC14L2 BUB1B FOXM1 DPYS NEK2 CFHR4 CYP1A2 APOC3 CTH LAMB1 TPX2 ABCB11 ARID3A DNASE1L3 SDS GAL3ST1 C8A NUSAP1 FETUB AFM KIF4A DSG2 ADH1A CYP7A1 GYS2 OGDHL CES2 OSGIN1 AKR1C4 PLP2 F13B RBP4 TAT MBL2 TOP2A GNMT TSKU F11 AGXT TMED3 ACSL4 HSD11B1 CYP2C8 AQP9 MCM6 UGT2B15 HPD CYP4F2 MEP1A TTK IGFBP2 C6 SMC4 DUSP9 SLC27A2 CYP3A4 CYP2B6 TROAP LMNB1 ZWINT MMP9 RAD51AP1 ADH1B BAAT SULT2A1 ANXA10 HPR ZNF83 CYP4F11 ITIH1 CDO1 GBA3 KIF11 DKK1 SLC27A5 SPHK1 UPB1 KRT19 VIL1 SOX9 HPX MELK IGFBP1 IGF2BP3 RFC4 CCNB2 NCAPG CPB2 C9 IGF2BP2 DNMT1
Column: Table2.XLSX-A-197_DEGs_between_5mC_subtypes_and_their_prognostic_value
Caption: Click here for additional data file

Genes (25): CPS1 HSD11B1 MEP1A PLP2 ANXA10 SPINK1 IGF2BP2 MARCKSL1 AGR2 APCS APOC3 BIRC5 MBL2 DNASE1L3 MCM3 CFHR5 FETUB CDC20 DKK1 GAL3ST1 CYP4F2 CDKN3 F9 CENPM ALDOB
Column: Table2.XLSX-B-The_detailed_information_of_signatures_screened_by_LASSO
Caption: Click here for additional data file

Genes (138): AGR2 CDCA3 ASPM AURKB KIF4A SPINK1 APOF ABCB11 C8A TROAP FABP4 CFHR4 ALDOB CCNB2 CTH HAO1 ADH1B HAO2 CDC20 CENPM CYP1A2 CCNA2 MEP1A CPS1 FTCD BHMT SULT2A1 GINS1 SFN NUSAP1 SLC27A2 DKK1 MYBL2 SEC14L2 MT1X SLC10A1 HPR MT1G NR1I3 F9 TYMS RDH16 TOP2A PRC1 PBK GYS2 ANXA10 HPX HP C4BPA OGDHL CDC6 KIF2C CDKN3 CYP2C8 DCN NAT2 CEP55 PEG10 BUB1B CYP2B6 CD24 FOXM1 SERPINC1 VIL1 APCS IGF2BP3 FMO3 SPP2 PON1 CCL20 CLGN ABCA8 MCM2 PCK1 CYP2E1 ABCB4 LECT2 HRG SLC22A1 CES2 CDO1 CYP2A6 GNMT TTK DUSP9 PAFAH1B3 KIFC1 C9 TPX2 CKS2 GPC3 ZWINT CYP4A11 GLYAT ACSL4 SDS SLC27A5 FETUB TRIP13 C7 AFP GAL3ST1 OTC BIRC5 ECT2 C6 AFM HGFAC MDK HPD AKR7A3 CFHR5 RRM2 CFHR2 GCGR MASP2 MKI67 SPP1 S100P HSD11B1 MAD2L1 UGT2B15 CDCA8 DNASE1L3 CYP3A4 CCNB1 AOX1 CYP2C9 AQP9 TAT HAMP NCAPG CENPF ALDH1L1 DTL KIF20A NEK2
Column: Table2.XLSX-C-138_DEGs_between_high_5mC_group_and_low_5mC_group
Caption: Click here for additional data file

Genes (32): CDKN2A POLD1 JAK1 ARID2 MDM4 ARID1A APLNR PTEN SERPINB4 IFNGR2 FGF3 MLH1 NRAS PBRM1 JAK2 CCND1 B2M FGF4 MSH6 MSH2 MET IFNGR1 ALK SERPINB3 MDM2 TERT FGF19 EGFR DNMT3A POLE PMS2 CTNNB1
Column: Table4.XLSX-B-Immunotherapy_target_therapy_and_radiotherapy_signatures
Caption: Click here for additional data file

Genes (122): CSF1 IL18 IL2RA FAS PF4 IFNAR2 IL7R CCR7 CCL8 CD40LG TNFSF15 CCR8 TAP1 IL2RB TNFRSF9 TGFBR3 TNFRSF25 VEGFA CCR6 IFNGR2 CCL22 EPOR IL32 CXCR3 TGFB3 PDGFRB IL20RA HHLA2 IL4R CCR10 LTA CCL25 EGFR IL26 CXCL13 CD86 CX3CR1 MICB ICOS CD40 TNFSF9 IL27RA CD70 CX3CL1 IL1R2 CCL17 TGFBR2 VEGFC TNFRSF13B IL6R CD80 TGFBR1 PDGFA TNFSF14 CXCL2 CXCL11 IL1A TNFSF18 IL23A IL10 PDGFD TNFRSF17 NT5E CXCL9 CXCL12 VEGFB IL1B IL10RB IL11 IL21R TNFRSF4 CXCL10 CCR9 TNFRSF14 IL16 ARG1 PDGFRA TNF CSF2 TNFRSF8 CCL5 CCL11 IL11RA CCL16 IFNG FASLG ICOSLG TAPBP CCR1 PVR CXCR6 IL12RB2 CSF2RB IL1R1 CCR3 MICA IL2RG PDGFC CCL20 IL12RB1 CD28 ENTPD1 IL5 CCL21 ULBP1 B2M TNFSF4 CCL18 IL33 IL12A PPBP CD27 CXCL14 XCL1 IL6 IL10RA CCR4 CD48 CXCR4 TAP2 IL24 CXCL6
Column: Table3.XLSX-A-Unnamed_1; Table3.XLSX-B-Unnamed_1
Caption: Click here for additional data file

Paper: PMC9523584
